Source: Rummagene, which extracts columns of genes from supplementary tables. Genes are given as human symbols even where the study used another organism, and not in the table's order.

Genes (5): BCL2, CCR4, CD4, CD8A, PTPRC
Column: nlaa006.nxml--Antibody
Caption: The use of primary mouse monoclonal antibodies and rabbit polyclonal antibody are described in **Table 2**  Antibodies Used in This StudyBcl-2CCR4CD3CD4CD8CD20CD45Ki-67α-SMA

Paper: PMC7092361
